Gene lists read by software from the paper's tables and supplementary files (Rummagene). Names were converted to human gene symbols, whatever the organism studied; row order is not kept.

Genes (95): DLK1, DDC, GPR26, GIMAP2, CGREF1, LXN, SFTPD, TPBG, REEP1, MICB, DAPL1, PCSK1, AKR1C3, SGTB, TH, SLC35D3, RDH12, TMEM255A, SLC6A3, BDNF, LRRC3B, SV2C, P4HA1, SSTR1, DDIT4, NUPR1, OLFM3, RELN, RALYL, CCDC184, ALDH1A1, SYNGR3, GBE1, FGF13, FHOD3, H2AC6, SYT14, PCYOX1L, LPO, INSM2, SLC25A32, ARMH4, NANOS1, RBM3, PIN1, CHRNA6, KCNJ6, EN1, RAP1GAP2, CYP27C1, RAB3C, PLCXD2, TBC1D19, FZD9, TIMM23B, LRRC55, C2orf80, PNMA8A, MAGED1, TMEM130, ISM1, SUSD1, NUP93, PCDH8, ANKLE1, CBLN1, S100A12, ZNRD2, NME8, SLC18A2, RSPO2, CLSTN2, HSPA6, RTL9, PCDHAC2, TRPC6, TOX2, CBLN2, AGTR1, CNTN6, OCIAD2, KANK4, P2RX7, KLHL13, MATN3, ROBO2, STIP1, KLHL1, UNC13C, SIAH3, KIAA0319, GNPDA2, FBLN7, APBA1, SLC10A4
Column: Table_1.XLSX-S1_112_differentially_expressed-id

Genes (29): MICB, TMEM130, UNC13C, KCNJ6, EN1, CYP27C1, ANKLE1, KIAA0319, S100A12, FZD9, DLK1, AKR1C3, HSPA6, INSM2, PCYOX1L, GBE1, DDIT4, TMEM255A, PLCXD2, MAGED1, GIMAP2, LXN, CLSTN2, RELN, SYNGR3, CBLN1, PIN1, GNPDA2, P4HA1
Column: Table_2.XLSX-S2_30_PGFGs_discovered_by_eight-RBM3

Genes (19): DLK1, TMEM255A, PLCXD2, LXN, GNPDA2, CBLN1, S100A12, CYP27C1, TMEM130, DDIT4, P4HA1, HSPA6, FZD9, AKR1C3, GBE1, RBM3, EN1, CLSTN2, GIMAP2
Column: Table_3.XLSX-S3_19_prognostic_PGFGs_obtained-Gene

Paper: PMC11170708
